Paper: PMC8167795
Source: Rummagene, which extracts columns of genes from supplementary tables. Genes are given as human symbols even where the study used another organism, and not in the table's order.

Column: fimmu-12-624725.nxml--Target
Caption: and cytotoxicity of NK cells by controlling the expression of various target genes. ( **Table 2**)  MiRNA related with NK cells in tumor progressionRUNX1STAT3NKG2D NKG2APaxillinRUNX3MAPK1MICAULBP2 MICASTAT1CX3CR1HMBOX1BRG1B7-H3Mekk2MYCNCX3CL1SHMT1WBSCR22MICA/B ULBP2
Genes (14): BUD23, CD276, CX3CL1, CX3CR1, HMBOX1, MAPK1, MICA, MYCN, RUNX1, RUNX3, SHMT1, SMARCA4, STAT1, STAT3
